Paper: PMC10771438
Source: Rummagene, which extracts columns of genes from supplementary tables. Genes are given as human symbols even where the study used another organism, and not in the table's order.

Column: 41598_2023_51082_MOESM1_ESM.xlsx-Day7-Supplementary_Dataset_1_List_of_genes_differentially_expressed_during_NS_PC_differentiation_between_ROR2_KD_cells_and_control_cells
Caption: in vitro differentiation medium; total mRNAs were obtained at 3 points on days 7, **1**  Supplementary Information 1
Genes (83): ARL4C, BCR, CACNA1H, CACNA2D1, CAPN6, CDH23, CHRNA3, CNN1, CNTN2, COL14A1, DDRGK1, DIPK1C, DPP10, ELOVL2, EPCAM, ESRP1, ESRRG, EYA4, FGF8, FGFR3, FHIP1A, FHL3, GCNT2, GFRA1, GLIS3, GPR50, GRIK5, GRM3, GSE1, H2BC14, H4C15, HMGXB3, ID1, INPP5D, INTS1, IRF2BPL, KCNJ13, KCNK10, KCNK12, KCNQ3, KMT2D, LAMA5, LAMC1, MAB21L2, MEIS1, MMP14, MYO5B, NCOR2, NEUROG2, NNAT, OTX1, OTX2, PARM1, PHYHIPL, PI4KB, PLXNB2, PLXND1, PREX1, PRKD2, PTX3, ROR2, RRBP1, RSKR, SACK1B, SDK2, SEMA3A, SIX6, SLITRK1, SOX6, SRGAP1, TAF1, TC2N, TENM1, TFPI, THSD4, TIMP3, TMCC3, TP53, TRIM24, TSPAN7, WDR72, ZIC1, ZIC3

Column: 41598_2023_51082_MOESM1_ESM.xlsx-Day14-Supplementary_Dataset_1_List_of_genes_differentially_expressed_during_NS_PC_differentiation_between_ROR2_KD_cells_and_control_cells
Caption: in vitro differentiation medium; total mRNAs were obtained at 3 points on days 7, **1**  Supplementary Information 1
Genes (556): ABCA5, ABCC1, ABCC4, ABLIM1, ACSL4, ACSS2, ACTL6B, ACTR3B, ACTR3C, ADAM12, ADAMTS19, ADAMTS20, ADAMTSL1, ADCY2, ADCYAP1R1, ADGRL3, ADGRV1, AFF1, AJUBA, AK4, AK7, AKAP6, ALCAM, ALDOC, ALPL, AMBN, AMOT, ANK2, ANKH, ANO5, ANOS1, ANXA1, ANXA2, AOX1, ARHGAP18, ARHGAP31, ARL2, ARL9, ARMCX2, ARMCX3, ARMCX6, ARRDC4, ARX, ASB8, ASCL1, ASS1, ASXL3, ATCAY, ATP1A2, ATP1A3, ATP6V0A1, ATP6V1G2, BAIAP2L1, BARHL2, BARX1, BCL11A, BCL6, BEND4, BLID, BMP4, BMP5, BNC2, BTG3, BTN3A2, C11orf87, C1orf54, CA8, CACNG3, CADM2, CADM3, CALCOCO1, CCDC169, CCDC169-SOHLH2, CCN1, CCN2, CD82, CDH11, CDH18, CDH20, CDH23, CDH6, CDH7, CDH8, CDHR1, CDK6, CDO1, CDON, CELF3, CENPH, CENPM, CEP152, CHN2, CHRNA3, CIT, CITED2, CLSTN2, CMBL, CMTM7, CNNM4, CNTN1, CNTN2, CNTNAP5, COCH, COL24A1, COL2A1, COL9A1, COL9A3, CPEB2, CRB1, CREB5, CROT, CSRNP3, CTNNBIP1, CTSA, CXCR4, CYB5R2, CYP27A1, CYP2S1, CYYR1, DACH1, DACT1, DCC, DCX, DDAH1, DDX60, DDX60L, DIABLO, DIPK1C, DIPK2A, DIRAS2, DLL3, DLX1, DLX2, DLX5, DLX6, DMRT3, DMRTA1, DSCAM, DSP, DTX4, DUSP4, DUSP6, EFEMP1, EFNA5, EFNB2, EGR1, ELAVL3, ENPP2, EPHA2, EPHA3, EPHA7, EPS8, ERBB4, ESRRG, ETV1, ETV5, F11R, F3, FABP7, FAM219A, FAP, FASN, FAT4, FBLN1, FBXO32, FDPS, FEZF1, FGD3, FGF8, FGFBP3, FGFR2, FGFR3, FILIP1, FNDC5, FOXP2, FREM2, FSIP2, FZD5, FZD7, GABRA5, GAD2, GADD45G, GALNT10, GALNT12, GALNT13, GAP43, GASK1B, GDAP1L1, GFRA2, GJA1, GLI3, GLIPR1, GLIS3, GNG11, GNG3, GPC4, GPR176, GPR50, GPR85, GPRC5B, GRIA2, GRIA4, GSX2, GUCY1A1, HACD4, HBEGF, HDC, HEG1, HES1, HEY1, HMCN1, HMMR, HPSE2, HS3ST1, HS3ST3A1, HS3ST3B1, HS3ST5, HSD17B11, HSD17B12, HSD17B7, HTR2C, ID2, ID4, IGDCC3, IGFBP3, IGSF11, IL17RB, IL17RD, IL1RAP, INA, INTU, IRAG2, IRS4, ISL1, ISLR2, ISOC1, ITGB5, ITGB8, JAG1, JUN, JUND, KAT6B, KCNH5, KCNH8, KCNJ13, KCNQ3, KIF14, KIT, L1CAM, LAMC1, LAMP5, LANCL2, LDHA, LEMD1, LGR5, LHX5, LIMCH1, LIPG, LITAF, LIX1, LMO1, LPAR6, LRATD2, LRIG3, LRRC17, LRRN3, LTBP1, LYN, LYNX1, MAB21L1, MAB21L2, MAF, MAGEA4, MAK, MAMDC2, MAN1C1, MAOA, MAP3K13, MAPKAPK3, MBIP, MEIOC, MEIS1, MERTK, MGST1, MID1, MLLT3, MMP2, MMRN1, MOXD1, MT1A, MT1B, MT1F, MT1X, MT2A, MTUS1, MXD1, MYCN, MYO5C, MYT1, MZT1, NAGK, NALCN, NAV3, NCR3LG1, NDST3, NDST4, NECTIN2, NEFL, NEUROD4, NEUROG1, NFASC, NHLH1, NHLH2, NHSL1, NKAIN2, NKX2-1, NMNAT2, NMU, NNAT, NOG, NOL4, NOS2, NPM3, NPTX2, NPY2R, NR2E1, NR2F1, NR2F2, NRG1, NRIP1, NRN1, NRP2, NRXN3, NSG2, NTRK2, NUAK1, NUF2, NXPH1, ONECUT1, OSBPL6, OTX1, P3H2, PACRG, PAG1, PARD3B, PATJ, PAX6, PCDH11X, PCDH11Y, PCDH15, PCDH17, PCDH7, PCDH9, PCDHB13, PCDHB16, PCDHB8, PCP4, PCSK2, PCYT1A, PDE3A, PDK1, PDLIM5, PDYN, PHACTR3, PI15, PIK3C2B, PIP5K1B, PLA2G3, PLBD1, PLCL1, PLEKHB1, PLK2, PLOD2, PLPP4, PLXNA4, PMEL, PNPLA3, POC1B, PPP2R2B, PRDM12, PREX1, PRKAA2, PRKCE, PRODH, PROX1, PTCH1, PTN, PTX3, QNG1, RAB11FIP2, RAB11FIP4, RAB15, RAB31, RAB3IP, RALYL, RAPGEF2, RARB, RASAL2, RBP1, RBPMS2, RCAN2, RGS10, RGS20, RHOB, RHOU, RND3, RNF125, RNF182, ROBO1, ROBO2, ROR2, RSPO1, RSPO3, RTL1, RUMY1, RUMY2, RUNDC3A, RUNX1T1, S100A10, S1PR1, SAMD15, SCARB1, SCGN, SCN3A, SCN3B, SCUBE3, SEMA3A, SEPTIN4, SERPINF1, SETBP1, SFRP2, SH3RF1, SHC3, SIM1, SIPA1L2, SLC17A6, SLC25A15, SLC27A2, SLC29A1, SLC29A2, SLC2A1, SLC32A1, SLC38A5, SLC5A12, SLC6A15, SLC7A11, SLC7A5, SLC7A8, SLCO4C1, SLCO5A1, SLFN13, SLITRK1, SLITRK2, SLITRK6, SMS, SNAP25, SNCAIP, SNX9, SOBP, SOHLH2, SORCS2, SOX3, SOX6, SPOCK1, SPON1, SPRED1, SPRED2, SPRY1, SPRY2, SPRY4, SPTLC3, SPX, SRGAP1, SRY, ST6GAL2, ST8SIA4, ST8SIA5, STARD13, STARD4, STC1, STEAP1, STMN2, STPG1, SULF1, SYCP2L, SYT17, SYT9, TCN2, TESC, TET2, TGFB2, TGFBI, THBS1, THNSL1, TIAM2, TICRR, TIMP3, TKTL1, TLE1, TMEM108, TMEM150C, TMEM176A, TMEM47, TMEM74, TMEM88, TNC, TNFRSF19, TNFRSF9, TNIK, TOM1L2, TOX, TPM1, TRAM2, TRIM2, TRIM24, TRIM9, TRMT9B, TRPM3, TSHZ2, TSPAN12, TSPAN18, TSPAN2, TSPAN5, TTF2, TUNAR, UBE2S, UGT8, UNC5D, USH2A, USP54, VAT1L, VAX1, VCAM1, VEPH1, VSTM4, VWA5B1, WDR72, WFDC2, WLS, WNT2B, WNT7A, WSCD1, XKR4, XYLT1, ZC3HAV1, ZEB2, ZIC1, ZIC2, ZIC3, ZIC4, ZIC5, ZNF215, ZNF385B, ZNF397, ZNF608, ZNF705A

Column: 41598_2023_51082_MOESM1_ESM.xlsx-Day21-Supplementary_Dataset_1_List_of_genes_differentially_expressed_during_NS_PC_differentiation_between_ROR2_KD_cells_and_control_cells
Caption: in vitro differentiation medium; total mRNAs were obtained at 3 points on days 7, **1**  Supplementary Information 1
Genes (1407): AATF, ABCA1, ABCC1, ABCC9, ABLIM1, ABLIM3, ABRACL, ACAA2, ACAT2, ACBD7, ACKR3, ACOT13, ACSS2, ACTL6A, ACTL6B, ACTN1, ACTR3B, ACTR3C, ADAMTS1, ADAMTS12, ADAMTS16, ADAMTS3, ADAMTS6, ADAMTS7, ADAMTS9, ADAT2, ADGRB3, ADGRL2, AEBP1, AFF1, AFF2, AFF3, AGAP2, AGPAT4, AGPAT5, AHR, AIF1L, AJUBA, AK4, AK5, ALCAM, ALDH1B1, ALDH9A1, ALPL, AMBN, AMD1, AMER1, AMER2, AMOT, ANG, ANKRD12, ANKRD55, ANKRD6, ANKS1B, ANO5, ANOS1, ANP32E, ANXA11, ANXA2, ANXA5, AP1S2, APLP1, AQP11, AR, ARHGAP11A, ARHGAP17, ARHGAP18, ARHGAP29, ARHGAP31, ARK2N, ARL4C, ARL6IP6, ARMC2, ARMCX2, ARMCX3, ARMCX6, ARPP21, AS3MT, ASPM, ASXL3, ATAD2, ATAD5, ATF3, ATG4C, ATL3, ATP1A3, ATP1B1, ATP1B3, ATP23, ATP2B4, ATP6V0A1, ATP6V1G2, AUNIP, AURKA, AURKB, B3GALNT2, B3GALT1, B3GALT2, B3GALT5, B3GNT5, BAG2, BAHCC1, BAIAP2, BAIAP2L1, BARD1, BAZ1A, BCAT1, BCL2, BCL6, BEND6, BEND7, BIRC5, BLM, BLOC1S5, BMAL1, BMP7, BNC2, BOC, BORA, BRCA1, BRCA2, BRI3BP, BRINP1, BRINP3, BRIP1, BTBD10, BTBD17, BTG3, BTN3A2, BTN3A3, BUB1B, BUB3, BZW2, C11orf87, C18orf54, C1QL3, C1QL4, C1RL, C2CD2, C2orf80, C4orf46, C5orf34, C8orf88, CA10, CA2, CA8, CAB39L, CABCOCO1, CACHD1, CACNA1C, CACNA1E, CACNA2D1, CACNA2D3, CACNB1, CACNG2, CADM2, CADPS, CADPS2, CALB1, CALB2, CALN1, CALU, CAMK1G, CAMK2A, CAMK2B, CAMK4, CAPN6, CARMIL1, CASP6, CBFB, CBX2, CCDC141, CCDC169, CCDC169-SOHLH2, CCDC34, CCDC7, CCDC90B, CCN1, CCN2, CCNA1, CCNA2, CCNB1, CCNB1IP1, CCNB2, CCND1, CCNE2, CCSER1, CD200, CD47, CD55, CD5L, CD82, CD83, CDC25A, CDC25C, CDC45, CDC6, CDC7, CDCA2, CDCA3, CDCA5, CDCA8, CDH12, CDH18, CDH20, CDH23, CDH4, CDH6, CDH7, CDH9, CDHR1, CDK1, CDK2, CDK5R1, CDK6, CDKN1C, CDO1, CDR2, CDT1, CELF4, CEMIP2, CENPF, CENPH, CENPI, CENPL, CENPM, CENPN, CENPO, CENPU, CEP126, CEP128, CEP135, CEP152, CEP55, CERS1, CFAP206, CFAP54, CFAP91, CHAF1A, CHAF1B, CHEK1, CHEK2, CHGB, CHKA, CHMP2B, CHN2, CHODL, CHRDL1, CHRNA5, CHST6, CIP2A, CIT, CITED2, CKAP2, CKS1B, CLCN4, CLCN5, CLDN10, CLEC18B, CLIC1, CLIC6, CLIP4, CLSPN, CLSTN2, CLTRN, CLU, CLVS1, CMSS1, CMTM7, CNIH1, CNRIP1, CNTN1, CNTN2, CNTNAP2, CNTNAP3, CNTNAP5, COBLL1, COCH, COL11A1, COL4A1, COL4A2, COL9A1, COLGALT2, COMMD9, COX7C, CPEB4, CPNE8, CPVL, CRABP1, CRABP2, CRHR1, CRIM1, CRISPLD1, CRLF3, CROT, CSPG5, CSRNP3, CTNNAL1, CTNND2, CTPS1, CTSC, CXCL14, CXCR4, CYFIP1, CYRIA, CYSLTR2, CYYR1, DAB1, DACH2, DACT1, DARS2, DBF4, DBX2, DCBLD2, DCC, DCHS2, DCT, DDAH1, DDC, DDI2, DDIT4, DDX11, DENND1A, DEPDC1, DEPDC1B, DEPDC7, DESI2, DGKB, DGKH, DHCR24, DHCR7, DHRS3, DIAPH3, DIMT1, DIO2, DIPK1A, DIRAS2, DLGAP5, DLK1, DLL1, DLL3, DLX1, DLX5, DLX6, DMC1, DMRT3, DMRTA1, DNAAF9, DNAI1, DNAI4, DNAJB4, DNAJC6, DNER, DNM3, DOC2B, DOCK5, DOCK6, DOK5, DPP7, DPY19L1, DRD2, DRP2, DSC2, DSCAM, DSEL, DSG2, DSN1, DSP, DTL, DUSP10, DUSP26, DYRK3, DZIP1L, E2F1, E2F2, E2F3, E2F7, E2F8, EBF1, ECI1, ECT2, EDNRB, EEIG2, EFHD1, EFNA2, EFNA5, EGFL6, EGR1, ELL2, ELMO1, ELOVL2, ELOVL4, ENO1, ENOX1, ENPP1, ENPP2, EPB41L2, EPB41L4B, EPCIP, EPHA3, EPHA5, EPHB3, EPOR, ERBB2, ERC2, ERCC6L, ERO1B, ERRFI1, ESRRG, ETV5, EXO1, EXOSC8, EXOSC9, EYA1, EZR, F2RL1, FABP3, FAIM2, FAM107A, FAM111B, FAM171A1, FAM219A, FAM234B, FANCA, FANCB, FANCD2, FANCI, FAP, FAR2, FASN, FAT3, FAT4, FBLN1, FBLN7, FBN1, FBN3, FBXL5, FBXO17, FBXO32, FBXO48, FBXO5, FDFT1, FDPS, FEN1, FGF2, FGFBP3, FGFR3, FHL1, FIGN, FILIP1, FKBP5, FLRT3, FN1, FNDC9, FOXM1, FOXN4, FOXO1, FOXP1, FRAS1, FREM2, FRMD3, FRMD4B, FRMD6, FRRS1, FRY, FRYL, FRZB, FSTL1, FSTL5, FUT8, FXYD7, FYCO1, FZD1, FZD4, FZD5, FZD6, FZD7, FZD8, GABBR2, GABRA3, GABRG2, GAD2, GAL, GALNT10, GALNT13, GALNT17, GAP43, GAS1, GAS2L3, GAS7, GATM, GBX2, GDPD2, GEN1, GFPT2, GFRA1, GFRA2, GGA2, GGCT, GGH, GINS1, GINS2, GINS3, GJA1, GLCCI1, GLI2, GLI3, GLIS3, GLO1, GLRA2, GLYAT, GMNN, GNAO1, GNAT3, GNG10, GNG11, GNG4, GNG5, GNG5B, GNPNAT1, GOLGA8T, GOLIM4, GPATCH4, GPC3, GPC4, GPC6, GPN3, GPR149, GPR153, GPR180, GPR50, GPSM2, GRAP2, GREB1, GRIA1, GRIA2, GRIA3, GRIA4, GRID2, GRIK2, GRIK3, GRIN2B, GRIN3A, GRM5, GSTO1, GTSE1, GUSB, GXYLT1, GYG2, H1-2, H1-3, H2BC10, H2BC11, H2BC13, H2BC17, H2BC3, H2BC9, H3C11, H3C15, H4C1, H4C4, HAAO, HACD4, HADH, HASPIN, HDIP1, HEATR5B, HELLS, HES1, HEY1, HEY2, HILPDA, HJURP, HK2, HLA-C, HMCN1, HMGA1, HMGB2, HMSD, HS3ST1, HS3ST3A1, HS3ST3B1, HS3ST4, HS6ST2, HSD17B11, HSD17B12, HSD17B7, HSDL2, HSPB1, HTR2C, HVCN1, HYCC1, ID3, IFITM2, IFITM3, IFNAR2, IGSF11, IGSF5, IL17RD, IMPA2, ING2, ING5, INTU, IQGAP1, IQGAP2, ISL1, ISLR2, ISOC1, ISYNA1, ITGA2, ITGB5, ITGB8, ITPRIP, ITPRIPL1, JADE1, JAG1, JPH1, KANK1, KAZN, KCNA2, KCNAB1, KCND3, KCNH1, KCNH5, KCNIP1, KCNJ13, KCNJ6, KCNK10, KCNMA1, KCNMB2, KCNQ3, KCNS3, KCTD12, KCTD16, KDM4C, KDSR, KHDRBS3, KIAA1217, KIAA1549L, KIAA1958, KIDINS220, KIF11, KIF14, KIF15, KIF18B, KIF20A, KIF21A, KIF22, KIF23, KIF2C, KIF4A, KIF5C, KIFC1, KIRREL3, KIT, KITLG, KIZ, KLHL13, KLHL42, KMT5C, KNL1, KNOP1, KNTC1, L1CAM, LAMA4, LAMP5, LASP1NB, LCTL, LDHA, LDLR, LFNG, LGALSL, LGI1, LGR4, LGR5, LHCGR, LHFPL2, LHFPL3, LHFPL6, LHX1, LHX6, LHX8, LIFR, LIG1, LIN28B, LIN7A, LINGO2, LITAF, LMF1, LMNB1, LMO1, LONRF2, LOX, LOXL1, LPAR1, LPAR4, LRATD2, LRIG1, LRIG3, LRMDA, LRP1B, LRP4, LRP8, LRRC1, LRRC17, LRRC4C, LRRC66, LRRN1, LRRN3, LRRTM1, LRRTM2, LRRTM3, LRRTM4, LSAMP, LSR, LSS, LTA4H, LTBP1, LUM, LUZP2, LXN, LYNX1, LYPD1, LYPD6, MAB21L1, MAD2L1, MAF, MAK, MAMDC2, MAML3, MAMLD1, MAN2A1, MANSC1, MAP3K13, MAP7D3, MAPRE3, MAPT, MARCHF1, MARCHF11, MAST4, MASTL, MBIP, MBNL3, MBOAT1, MCC, MCF2L2, MCM10, MCM2, MCM3, MCM4, MCM5, MCM6, MCTP1, MCUB, MCUR1, MDC1, MDGA2, ME1, MECOM, MEF2C, MEIS1, MEIS2, MELK, METTL4, MFGE8, MFSD6, MGAT4C, MGME1, MGST1, MICA, MICAL1, MID1, MID2, MIS18A, MIS18BP1, MKI67, MMAB, MMD, MMP14, MMP15, MMP2, MMS22L, MND1, MOXD1, MSRB3, MT1A, MT1B, MT1E, MT1F, MT1H, MT1X, MTAP, MTARC1, MTBP, MTR, MTSS1, MTTP, MTUS2, MXD4, MXI1, MXRA5, MYADM, MYB, MYBL1, MYBL2, MYC, MYCN, MYO1B, MYO5B, MYT1, NALF1, NAMPT, NAP1L3, NAP1L5, NAV1, NAV3, NCALD, NCAPD2, NCAPG, NCAPG2, NCAPH, NCKAP5, NCR3LG1, NDC1, NDC80, NDE1, NDNF, NDST3, NDST4, NDUFAF6, NECAP1, NECTIN3, NEFL, NEK2, NELL1, NEMP1, NEO1, NES, NETO1, NETO2, NFASC, NFIA, NFIB, NGFR, NHLRC3, NID1, NKAIN3, NKAIN4, NKX2-1, NLGN1, NMNAT3, NMT2, NNAT, NOG, NPY2R, NR2E1, NR2F2, NR3C1, NRG1, NRIP3, NRM, NRP1, NRSN1, NRXN1, NRXN3, NSG1, NSG2, NT5DC1, NTAQ1, NTM, NTN1, NTPCR, NTRK1, NTRK2, NTRK3, NUAK1, NUDCD1, NUDT11, NUF2, NUP155, NUP188, NUP210, NUP37, NUP62CL, NUSAP1, NXPH1, OBSCN, OGT, OLIG1, OLIG2, ONECUT1, OPCML, OPRK1, ORC1, ORC2, ORC6, OSBPL6, OSGEP, OTX2, P2RY1, P3H2, PACRG, PAG1, PALMD, PAPPA, PARD3B, PAX6, PBX1, PCBP3, PCDH10, PCDH11X, PCDH11Y, PCDH17, PCDH19, PCDH7, PCDH9, PCDHB16, PCLAF, PCLO, PCNA, PCSK1, PCSK5, PCYT1B, PDE1A, PDE3A, PDE4DIP, PDE5A, PDK1, PDZD2, PDZRN4, PEG10, PERP, PFKL, PGRMC2, PHACTR2, PHF19, PHLDA1, PHLDB1, PHLPP1, PHTF1, PI4K2B, PIEZO2, PIK3CB, PIP4K2A, PIP5K1B, PKDCC, PKIB, PLA2G3, PLAAT1, PLAGL1, PLCB3, PLCB4, PLCD1, PLCE1, PLD2, PLEKHA6, PLEKHG4B, PLIN2, PLK1, PLK2, PLK4, PLOD2, PLP1, PLPP4, PLPPR2, PLPPR4, PLS3, PLXDC2, PLXNA2, PLXNA4, PLXNC1, PM20D2, PNOC, PNP, PNPLA3, PODXL, POFUT3, POGLUT3, POLA2, POLE2, POLQ, POPDC1, POU6F2, PPARGC1A, PPAT, PPFIA2, PPIF, PPM1K, PPP1R1A, PPP2R2B, PPP2R2C, PPP4R4, PRAG1, PRC1, PRDM16, PREX1, PREX2, PRICKLE1, PRIM1, PRKCB, PRKCD, PRKDC, PRKX, PRLR, PRODH, PROX1, PRPS2, PRR11, PRSS23, PRXL2C, PSRC1, PTCHD1, PTER, PTGIS, PTPN18, PTPRD, PTPRM, PTPRR, PTTG1, PWWP3B, PXDN, QDPR, RAB15, RAB23, RAB27B, RAB31, RAB38, RAB39A, RAB3A, RAB3C, RAB3IP, RAB6B, RACGAP1, RAD51, RAD54L, RADX, RAI14, RALYL, RAPGEF5, RASD1, RASGEF1B, RASGRP1, RASSF4, RBBP8, RBFOX1, RBM24, RBMS1, RBP1, RBPMS, RBPMS2, RCAN1, RCAN2, RCC1, RCE1, RDH10, REEP3, REL, RELN, REPS2, RFC2, RFC3, RFC4, RFLNB, RGS20, RGS6, RGS7BP, RGS9, RHOB, RHOBTB3, RHOT1, RIF1, RIGI, RIMKLA, RIMS2, RIPOR2, RMI2, RNASEH2A, RNF168, RNF213, RNF26, ROBO1, ROGDI, RORB, RPA3, RPS6KA3, RRAGD, RRM2, RTKN2, RTL1, RUMY1, RUMY2, RUNDC3B, S100A10, S1PR1, SACK1D, SALL1, SAMD12, SAMD4A, SASH1, SBK1, SCD, SCG5, SCGN, SCML1, SCN2A, SCN7A, SCPEP1, SCRG1, SDHAF3, SELENOP, SEMA3A, SEMA3C, SEMA3D, SEMA3E, SEMA4A, SEMA4D, SEMA5B, SEMA6A, SERPINB9, SERTAD4, SESN3, SETBP1, SETSIP, SEZ6L, SFRP1, SFRP2, SFXN3, SGCE, SGIP1, SGO1, SGSM1, SH3BGRL2, SH3BP4, SH3BP5, SH3D19, SH3KBP1, SH3RF1, SHB, SHC3, SHCBP1, SHH, SHROOM3, SIAH3, SIM1, SINHCAF, SIPA1L2, SIX3, SKA1, SLC11A2, SLC12A5, SLC12A8, SLC16A1, SLC16A7, SLC17A8, SLC18B1, SLC1A3, SLC22A17, SLC24A3, SLC25A1, SLC25A12, SLC27A2, SLC27A3, SLC29A1, SLC2A1, SLC2A12, SLC32A1, SLC39A8, SLC44A1, SLC44A5, SLC4A10, SLC6A17, SLC6A6, SLC7A1, SLC7A11, SLC7A14, SLC7A2, SLC7A8, SLCO4C1, SLCO5A1, SLIT1, SLIT2, SLIT3, SLITRK1, SLITRK6, SMAD7, SMC2, SMC4, SMIM18, SMOC1, SMPD1, SMPD2, SMYD3, SNAP25, SNAP91, SNCAIP, SNPH, SNRPA1, SNTG1, SNX24, SNX25, SNX33, SNX5, SOAT1, SOHLH2, SORBS2, SORL1, SOX3, SOX8, SOX9, SP8, SP9, SPAG5, SPARCL1, SPART, SPATS2L, SPC25, SPMIP5, SPON1, SPRY1, SPSB4, SQLE, SRY, SST, SSTR2, SSX2IP, ST3GAL6, ST6GAL2, ST6GALNAC3, ST8SIA3, ST8SIA4, ST8SIA5, STARD4, STARD9, STEAP1, STEAP1B, STIL, STK17B, STK24, STK26, STK33, STX17, SUFU, SULF1, SUSD1, SV2C, SYBU, SYCP2L, SYNE2, SYP, SYT10, SYT13, SYT16, SYT17, SYT4, SYT9, SYTL2, TAC3, TACR3, TAF4, TANC1, TBC1D30, TCIM, TCP11X2, TEK, TENM1, TET1, TEX15, TFAM, TFRC, TGFB2, TGFB3, TGFBR3, TH, THBS1, THSD4, TIAM2, TICRR, TIMM8A, TIMP3, TIPARP, TKTL1, TLE1, TLE4, TM7SF3, TMA16, TMCC3, TMED5, TMEM130, TMEM131, TMEM132B, TMEM150C, TMEM169, TMEM192, TMEM229B, TMEM245, TMEM255A, TMEM38B, TMEM45A, TMEM47, TMEM59L, TMEM97, TMOD1, TMPO, TMTC1, TNFAIP3, TNFRSF19, TNIK, TNS3, TOX, TOX2, TPM1, TPX2, TRHDE, TRIM24, TRIM25, TRIM59, TRIP10, TRIP13, TRMU, TRPC3, TRPM3, TSHZ2, TSLIG3B, TSPAN18, TSPAN2, TSPAN5, TSTD1, TTF2, TTK, TTN, TUNAR, TWSG1, TXNIP, TYMS, UBE2S, UBE2T, UBR7, UGT8, UHRF1, UNC13C, UNC5C, UNC5D, UNG, USP28, USP3, USP44, USP49, VAMP2, VCAN, VLDLR, VSTM4, VWA5A, VWA5B1, VWC2, WASF1, WDR76, WDTC1, WEE1, WIPF3, WLS, WNT5A, WNT7A, WSCD2, WWC1, WWTR1, XKR5, XPR1, XRCC2, XYLT1, YAP1, YBX3, ZBTB24, ZBTB38, ZC3HAV1, ZFHX3, ZFHX4, ZGRF1, ZIC1, ZIC3, ZMAT1, ZNF101, ZNF114, ZNF185, ZNF215, ZNF217, ZNF367, ZNF385A, ZNF385B, ZNF385D, ZNF423, ZNF486, ZNF503, ZNF516, ZNF536, ZNF608, ZNF616, ZNF620, ZNF670, ZNF705A, ZNF732, ZNF804A, ZNF804B, ZNF816, ZNF850, ZNF90, ZRANB3, ZWINT
